Source: Rummagene, which extracts columns of genes from supplementary tables. Genes are given as human symbols even where the study used another organism, and not in the table's order.

Genes (16): ACACA ACSL3 DHCR24 DHFR EIF4G2 GSPT1 HMGCS1 HNRNPA2B1 HNRNPC IARS1 IDH1 MYC PUS1 SCD WDR43 XPO1
Column: Table1.docx-0-Gene_Name

Genes (200): ABCE1 ACP1 AIMP2 AP3S1 APEX1 BUB3 C1QBP CAD CANX CBX3 CCNA2 CCT2 CCT3 CCT4 CCT5 CCT7 CDC20 CDC45 CDK2 CDK4 CLNS1A CNBP COPS5 COX5A CSTF2 CTPS1 CUL1 CYC1 DDX18 DDX21 DEK DHX15 DUT EEF1B2 EIF1AX EIF2S1 EIF2S2 EIF3B EIF3D EIF3J EIF4A1 EIF4E EIF4G2 EIF4H EPRS1 ERH ETF1 EXOSC7 FAM120A FBL G3BP1 GLO1 GNL3 GOT2 GSPT1 H2AZ1 HDAC2 HDDC2 HDGF HNRNPA1 HNRNPA2B1 HNRNPA3 HNRNPC HNRNPD HNRNPR HNRNPU HPRT1 HSP90AB1 HSPD1 HSPE1 IARS1 IFRD1 ILF2 IMPDH2 KARS1 KPNA2 KPNB1 LDHA LSM2 LSM7 MAD2L1 MCM2 MCM4 MCM5 MCM6 MCM7 MRPL23 MRPL9 MRPS18B MYC NAP1L1 NCBP1 NCBP2 NDUFAB1 NHP2 NME1 NOLC1 NOP16 NOP56 NPM1 ODC1 ORC2 PA2G4 PABPC1 PABPC4 PCBP1 PCNA PGK1 PHB1 PHB2 POLD2 POLE3 PPIA PPM1G PRDX3 PRDX4 PRPF31 PRPS2 PSMA1 PSMA2 PSMA4 PSMA6 PSMA7 PSMB2 PSMB3 PSMC4 PSMC6 PSMD1 PSMD14 PSMD3 PSMD7 PSMD8 PTGES3 PWP1 RACK1 RAD23B RAN RANBP1 RFC4 RNPS1 RPL14 RPL18 RPL22 RPL34 RPL6 RPLP0 RPS10 RPS2 RPS3 RPS5 RPS6 RRM1 RRP9 RSL1D1 RUVBL2 SERBP1 SET SF3A1 SF3B3 SLC25A3 SMARCC1 SNRPA SNRPA1 SNRPB2 SNRPD1 SNRPD2 SNRPD3 SNRPG SRM SRPK1 SRSF1 SRSF2 SRSF3 SRSF7 SSB SSBP1 STARD7 SYNCRIP TARDBP TCP1 TFDP1 TOMM70 TRA2B TRIM28 TUFM TXNL4A TYMS U2AF1 UBA2 UBE2E1 UBE2L3 USP1 VBP1 VDAC1 VDAC3 XPO1 XPOT XRCC6 YWHAE YWHAQ
Column: Table2.xlsx-Excel_2-STANDARD_NAME

Genes (58): AIMP2 BYSL CBX3 CDK4 DCTPP1 DDX18 DUSP2 EXOSC5 FARSA FASTKD4 GNL3 GRWD1 HK2 HSPD1 HSPE1 IMP4 IPO4 LAS1L MAP3K6 MCM4 MCM5 MPHOSPH10 MRTO4 MYBBP1A MYC NDUFAF4 NIP7 NOC4L NOLC1 NOP16 NOP2 NOP56 NPM1 PA2G4 PES1 PHB1 PLK1 PLK4 PPAN PPRC1 PRMT3 PUS1 RABEPK RCL1 RRP12 RRP9 SLC19A1 SLC29A2 SORD SRM SUPV3L1 TCOF1 TFB2M TMEM97 UNG UTP20 WDR43 WDR74
Column: Table2.xlsx-Excel_2-Unnamed_4

Genes (200): ABCF2 ACACA ACLY ACSL3 ACTR2 ACTR3 ADD3 ADIPOR2 AK4 ALDOA ARPC5L ASNS ATP2A2 ATP5MC1 ATP6V1D AURKA BCAT1 BHLHE40 BTG2 BUB1 CACYBP CALR CANX CCNF CCNG1 CCT6A CD9 CDC25A CDKN1A CFP COPS5 CORO1A CTH CTSC CXCR4 CYB5B CYP51A1 DAPP1 DDIT3 DDIT4 DDX39A DHCR24 DHCR7 DHFR EBP EDEM1 EEF1E1 EGLN3 EIF2S2 ELOVL5 ELOVL6 ENO1 EPRS1 ERO1A ETF1 FADS1 FADS2 FDXR FGL2 FKBP2 G6PD GAPDH GBE1 GCLC GGA2 GLA GLRX GMPS GOT1 GPI GSK3B GSR GTF2H1 HK2 HMBS HMGCR HMGCS1 HPRT1 HSP90B1 HSPA4 HSPA5 HSPA9 HSPD1 HSPE1 IDH1 IDI1 IFI30 IFRD1 IGFBP5 IMMT INSIG1 ITGB2 LDHA LDLR LGMN LTA4H M6PR MAP2K3 MCM2 MCM4 ME1 MLLT11 MTHFD2 MTHFD2L NAMPT NFIL3 NFKBIB NFYC NHERF1 NIBAN1 NMT1 NUFIP1 NUP205 NUPR1 P4HA1 PDAP1 PDK1 PFKL PGK1 PGM1 PHGDH PIK3R3 PITPNB PLK1 PLOD2 PNO1 PNP POLR3G PPA1 PPIA PPP1R15A PRDX1 PSAT1 PSMA3 PSMA4 PSMB5 PSMC2 PSMC4 PSMC6 PSMD12 PSMD13 PSMD14 PSME3 PSMG1 PSPH QDPR RAB1A RDH11 RIT1 RPA1 RPN1 RRM2 RRP9 SC5D SCD SDF2L1 SEC11A SERP1 SERPINH1 SHMT2 SKAP2 SLA SLC1A4 SLC1A5 SLC2A1 SLC2A3 SLC37A4 SLC6A6 SLC7A11 SLC7A5 SORD SQLE SQSTM1 SRD5A1 SSR1 STARD4 STC1 STIP1 SYTL2 TBK1 TCEA1 TES TFRC TM7SF2 TMEM97 TOMM40 TPI1 TRIB3 TUBA4A TUBG1 TXNRD1 UBE2D3 UCHL5 UFM1 UNG USO1 VLDLR WARS1 XBP1 YKT6
Column: Table2.xlsx-Excel_2-Unnamed_7

Genes (7): ACACA ACSL3 DHCR24 DHFR HMGCS1 IDH1 SCD
Column: Table2.xlsx-Excel_2-Unnamed_8

Genes (125): A2M ABCC2 ACACA ACSL3 ACSL4 AFP AHNAK AHSG ALB ANKRD10 ANKRD36 APOB ARB2A ARHGAP5 ATG16L1 BCL2L1 C3 CCNL1 CD46 CLTC CNOT1 COBLL1 CPSF6 CTSA DGLUCY DHCR24 DHFR DICER1 DLG1 EEF2 EHBP1 EIF3A EIF4G2 ELL2 ELP1 EML4 EPB41L5 ERBB3 FAM169A FANCA FASN FGL1 FN1 FNDC3B FREM1 FTCD GK3 GPC3 GSPT1 HGD HMGCS1 HNMT HNRNPA2B1 HNRNPC HSD17B4 IARS1 IDH1 IGF2R IST1 ITIH2 LGALS3BP LMAN1 LRMDA MAP4K4 MCM3 MT-CO1 NCOA3 NFE2L2 NFIA NKTR NPIPB5 OGT OVOL2 P4HB PAH PHIP PICALM PLCB1 PLCXD1 PNN PRKAB2 PRKDC PTP4A1 PTPRK PUM2 RABGGTB RBM39 RELN REV3L RPL13A RPL32 RPS13 RPS6KA3 SCD SEC23A SEC31A SERPINA1 SFPQ SLC38A2 SLF2 SMARCA1 SMLR1 SNRPN SNX5 SRSF6 STRN3 TAF1D TANK TCERG1 TFB1M TGFBR2 TIA1 TRIM71 TRRAP TTC17 TTC21B TTC3 USP7 UTRN VPS54 WDR43 WTAP XPO1 ZIM2 ZNF644
Column: Table2.xlsx-Excel_2-Unnamed_10

Paper: PMC11959026
